Source: Rummagene, which extracts columns of genes from supplementary tables. Genes are given as human symbols even where the study used another organism, and not in the table's order.

Genes (7): SIRT1, SIRT2, SIRT3, SIRT4, SIRT5, SIRT6, SIRT7
Column: nutrients-12-01616.nxml--Unnamed_0
Caption: numerous regulatory functions in metabolism, DNA repair, stress response, chromatin remodeling and circadian rhythm. (**Table 1**)  Central role of sirtuins in DNA repair, cell cycle control and mitochondria function (adapted from Meng et al. [34])SIRT1SIRT2SIRT3SIRT4SIRT5SIRT6SIRT7

Paper: PMC7352172
